Source: Rummagene, which extracts columns of genes from supplementary tables. Genes are given as human symbols even where the study used another organism, and not in the table's order.

Genes (662): ABCA1, ABCC8, ABCD4, ABHD3, ACLY, ACMSD, ACOD1, ACOT8, ACSBG2, ACTN2, ADCY10, ADGRE5, ADGRF1, ADH4, ADHFE1, ADRA1D, AFTPH, AGER, AGK, AHI1, AK8, AKAP12, AKAP13, AKAP6, AKAP8, AKAP9, ALB, ALG5, ANKRD35, ANKS6, APAF1, APBB3, APOB, ARHGAP17, ARHGAP20, ARSG, ART3, ARVCF, ASB1, ASRGL1, ASXL1, ATAD5, ATG10, ATL3, ATM, ATP10B, ATP11C, ATP12A, ATP2A1, ATPAF1, AWAT2, B4GALNT3, BBS4, BCL2L14, BCL9L, BDKRB2, BEST2, BFSP1, BMP2K, BMP4, BNIP5, BPIFB1, BPNT2, BRAP, BRD9, BRICD5, BTBD16, C14orf93, C1orf52, C4orf50, C5orf34, C8B, CA4, CA9, CAD, CALCOCO2, CALY, CAMSAP1, CARMIL3, CASKIN2, CASP6, CASQ2, CBR3, CBX2, CC2D1A, CCDC183, CCDC191, CCDC198, CCDC42, CCL5, CCN1, CD109, CD163, CD22, CD2BP2, CD68, CD69, CD81, CDC42BPG, CDCP2, CDHR2, CENPN, CENPQ, CEP350, CEP85L, CFI, CGN, CGREF1, CHFR, CHM, CHMP7, CHRD, CHRND, CIART, CLEC4E, CLMN, CMBL, CNGB1, CNKSR1, CNOT12, CNTNAP4, COG3, COG4, COL15A1, COL20A1, COL3A1, COL4A5, CPA1, CPM, CRACDL, CRAMP1, CRAT, CREB3L4, CROCC, CRYBG1, CSMD2, CTCFL, CYP1B1, CYP4F22, DARS2, DCLK3, DDAH1, DDB2, DDIAS, DDO, DDX54, DDX60, DFFA, DHX37, DLGAP5, DLL1, DMGDH, DMKN, DMP1, DNAAF1, DNAJC6, DOK3, DOP1B, DPYS, DRC1, DRP2, DSC2, DSC3, DSG2, DSTYK, DUOX2, DYDC2, DYNC1I1, EDN1, EFCAB14, EFHB, ELN, ELP2, EME1, EMILIN2, EML4, EMP1, ENPEP, EP300, EPB42, EPS15, ERCC4, ERI2, ERMP1, ESPL1, ESYT1, ETAA1, ETFBKMT, EVPL, EXO1, EXO5, F2RL2, F5, FABP2, FABP6, FAM135B, FAM78A, FANCA, FANCE, FANCF, FASN, FBXO34, FDPS, FERRY3, FGR, FILIP1, FMN1, FMN2, FOXN4, FRAS1, FRMD8, FRS3, FSD2, FSIP1, FYRD1, GAA, GALNS, GALNT6, GDF10, GIMAP8, GKN2, GLI3, GLIPR1, GLP1R, GNL3L, GOLGB1, GOLIM4, GOLM2, GPR107, GPR183, GPR55, GPRIN3, GPT, GRIN2A, GRIN3A, GRP, GSN, GSTCD, GUCY2C, GZMK, HAUS5, HCFC2, HEBP2, HECW1, HEG1, HEMK1, HFM1, HGFAC, HGSNAT, HIBCH, HMG20A, HMGB4, HOXA7, HOXB3, HPS1, HR, HRH3, HSD17B13, HSPG2, HTR3A, HTR3B, ICAM2, IFT172, IGSF11, IKZF1, IL18BP, IL20RA, IL2RB, IL33R, IL36RN, IMMP2L, INPP5F, IP6K3, IQGAP2, IRAG1, ITIH4, ITIH5, IWS1, JMY, JUNB, KANK3, KANSL1L, KAZN, KCNK10, KIAA0319L, KIAA1614, KIAA1671, KIF16B, KIF17, KIF9, KLC3, KLHDC7A, KLHL33, KLK5, KLK6, KRT13, KRT78, KYNU, L3MBTL4, LALBA, LAMA3, LAMB1, LAMP1, LANCL2, LARS2, LATS1, LBP, LBR, LETM2, LIPC, LIPK, LMTK2, LRIT1, LRIT2, LRRC2, LRRC3C, LRRC43, LRRC72, LRRFIP1, LRWD1, LTN1, LURAP1, MAMDC4, MAP1A, MAP6, MARCO, MASP2, MAVS, MCM7, MCTP2, MEGF6, MESP2, METTL4, MFAP4, MGA, MIIP, MIS18BP1, MKI67, MMP25, MMRN1, MPO, MRGPRF, MRNIP, MRPL21, MRPL50, MRPS11, MRPS2, MRPS31, MRPS9, MS4A2, MSRA, MTARC2, MTHFR, MTRES1, MTTP, MUC22, MVP, MYBPC2, MYO10, MYO15B, MYO18A, MYO18B, MYO19, MYO1D, MYO1E, MYO1F, MYOCD, MYOM2, MYOM3, MYOZ3, MYT1L, MZF1, NCOA4, NFU1, NGB, NID2, NLRC3, NPEPPS, NSMAF, NSUN6, NTN5, NUCB2, NUP210L, OASL, ODAD1, OGDHL, OGG1, OPLAH, OSBPL3, OVGP1, OXCT1, OXTR, PACSIN1, PADI1, PADI2, PANX1, PANX3, PAPLN, PAPPA, PAQR9, PARN, PARP12, PARP14, PASK, PCARE, PCDH1, PCYOX1L, PDCD11, PDK4, PDLIM5, PGCKA1, PGM2L1, PHF3, PIAS3, PIF1, PIK3AP1, PIK3C2G, PIK3R5, PJA1, PKHD1, PLA2G4E, PLCB2, PLEKHG1, PLEKHG6, PLOD2, PLTP, PLVAP, PLXND1, PNLIP, PNOC, POLR1G, POP1, PPARGC1B, PPDPF, PPEF1, PPL, PPP1R13B, PPP1R14D, PPP1R26, PPP1R3A, PPRC1, PROC, PROM1, PROS1, PRRC2A, PRSS23, PRUNE2, PSD2, PTGR1, PTPDC1, PTPRJ, PTPRZ1, PYGL, QRICH2, RAG1, RANBP2, RBCK1, RBM34, RCHY1, RCN3, RCSD1, RDH5, RELL1, RFTN2, RFWD3, RFX1, RGS22, RHOBTB1, RIF1, RIN3, RNASE6, RNF144A, RNF19A, RNF43, RNF6, RNH1, ROS1, RP1L1, RPAIN, RREB1, RSPH6A, RSRP1, RTKN, RTTN, RUSC1, S100A8, S100PBP, SAAL1, SACK1A, SACK1C, SACK1H, SAMD11, SARS1, SCEL, SCLY, SCML2, SCN11A, SDC4, SEC14L3, SEC16A, SEL1L2, SEMA4B, SEMA4F, SEPSECS, SETD2, SETD6, SETX, SGPP1, SHANK2, SHBG, SHC4, SHOC1, SHPRH, SHROOM3, SIAH3, SIPA1L2, SLAIN1, SLAMF1, SLC13A2, SLC14A1, SLC17A5, SLC27A6, SLC28A1, SLC2A6, SLC46A3, SLC4A11, SLC5A10, SLC5A12, SLC6A12, SLC6A6, SLF1, SLX4, SMC6, SMCR8, SNCAIP, SNX19, SOAT1, SOWAHB, SPATA21, SPATA6L, SPG11, SPHKAP, SPINT1, SPR, SPTB, SRRD, STAG3, STK11, STK16, STKLD1, STOX2, SUN1, SUPT20H, SYDE2, SYNPO, SYNPO2L, SYTL1, SYTL4, SZT2, TAB1, TACO1, TANC1, TATDN3, TBXAS1, TCOF1, TDP2, TDRD6, TDRD9, TELO2, TEP1, TEPSIN, TEX11, TEX35, TFRC, TG, TGM2, TGM3, THSD1, TICRR, TIMELESS, TJAP1, TMC5, TMCC3, TMEM131, TMEM132A, TMEM171, TMEM175, TMEM177, TMEM207, TMEM220, TMEM81, TNFRSF19, TNFSF13B, TNS3, TOR1AIP2, TP53BP1, TP53BP2, TPBG, TPP1, TRAPPC12, TREX2, TRIM21, TRIM59, TRMT1L, TRPM4, TRPM8, TRRAP, TRUB2, TSC1, TSHZ1, TSR3, TTBK1, TTC22, TTC3, TTF1, TTF2, TTYH2, TUBGCP6, TXLNB, TYRP1, UBASH3A, UBE3C, UCN3, UFSP2, UPK1A, URB1, UROC1, USP11, USP2, USP6NL, UVSSA, VRK3, VWF, WASF2, WDCP, WDR25, WDR93, WNK1, XKRX, XRN1, YBEY, YIPF5, ZC2HC1A, ZC2HC1C, ZC3H3, ZC3H4, ZCCHC8, ZCWPW1, ZDHHC16, ZDHHC4, ZFAND2A, ZFYVE26, ZIC4, ZNF408, ZNF451, ZNF454, ZNF467, ZNF692, ZNF804A, ZNF831, ZRANB3, ZYX
Column: mmc10.xlsx-Table_S9-Unnamed_27

Genes (661): ABCA1, ABCC8, ABCD4, ABHD3, ACLY, ACMSD, ACOD1, ACOT8, ACSBG2, ACTN2, ADCY10, ADGRE5, ADGRF1, ADH4, ADHFE1, ADRA1D, AFTPH, AGER, AGK, AHI1, AK8, AKAP12, AKAP13, AKAP6, AKAP8, AKAP9, ALB, ALG5, ANKRD35, ANKS6, APAF1, APBB3, APOB, ARHGAP17, ARHGAP20, ARSG, ART3, ARVCF, ASB1, ASRGL1, ASXL1, ATAD5, ATG10, ATL3, ATM, ATP10B, ATP11C, ATP12A, ATP2A1, ATPAF1, AWAT2, B4GALNT3, BBS4, BCL2L14, BCL9L, BDKRB2, BEST2, BFSP1, BMP2K, BMP4, BNIP5, BPIFB1, BPNT2, BRAP, BRD9, BRICD5, BTBD16, C14orf93, C1orf52, C4orf50, C5orf34, C8B, CA4, CA9, CAD, CALCOCO2, CALY, CAMSAP1, CARMIL3, CASKIN2, CASP6, CASQ2, CBR3, CBX2, CC2D1A, CCDC183, CCDC191, CCDC198, CCDC42, CCL5, CCN1, CD109, CD163, CD22, CD2BP2, CD68, CD69, CD81, CDC42BPG, CDCP2, CDHR2, CENPN, CENPQ, CEP350, CEP85L, CFI, CGN, CGREF1, CHFR, CHM, CHMP7, CHRD, CHRND, CIART, CLEC4E, CLMN, CMBL, CNGB1, CNKSR1, CNOT12, CNTNAP4, COG3, COG4, COL15A1, COL20A1, COL3A1, COL4A5, CPA1, CPM, CRACDL, CRAMP1, CRAT, CREB3L4, CROCC, CRYBG1, CSMD2, CTCFL, CYP1B1, CYP4F22, DARS2, DCLK3, DDAH1, DDB2, DDIAS, DDO, DDX54, DDX60, DFFA, DHX37, DLGAP5, DLL1, DMGDH, DMKN, DMP1, DNAAF1, DNAJC6, DOK3, DOP1B, DPYS, DRC1, DRP2, DSC2, DSC3, DSG2, DSTYK, DUOX2, DYDC2, DYNC1I1, EDN1, EFCAB14, EFHB, ELN, ELP2, EME1, EMILIN2, EML4, EMP1, ENPEP, EP300, EPB42, EPS15, ERCC4, ERI2, ERMP1, ESPL1, ESYT1, ETAA1, ETFBKMT, EVPL, EXO1, EXO5, F2RL2, F5, FABP2, FABP6, FAM135B, FAM78A, FANCA, FANCE, FANCF, FASN, FBXO34, FDPS, FERRY3, FGR, FILIP1, FMN1, FMN2, FOXN4, FRAS1, FRMD8, FRS3, FSD2, FSIP1, FYRD1, GAA, GALNS, GALNT6, GDF10, GIMAP8, GKN2, GLI3, GLIPR1, GLP1R, GNL3L, GOLGB1, GOLIM4, GOLM2, GPR107, GPR183, GPR55, GPRIN3, GPT, GRIN2A, GRIN3A, GRP, GSN, GSTCD, GUCY2C, GZMK, HAUS5, HCFC2, HEBP2, HECW1, HEG1, HEMK1, HFM1, HGFAC, HGSNAT, HIBCH, HMG20A, HMGB4, HOXA7, HOXB3, HPS1, HR, HRH3, HSD17B13, HSPG2, HTR3A, HTR3B, ICAM2, IFT172, IGSF11, IKZF1, IL18BP, IL20RA, IL2RB, IL33R, IL36RN, IMMP2L, INPP5F, IP6K3, IQGAP2, IRAG1, ITIH4, ITIH5, IWS1, JMY, JUNB, KANK3, KANSL1L, KAZN, KCNK10, KIAA0319L, KIAA1614, KIAA1671, KIF16B, KIF17, KIF9, KLC3, KLHDC7A, KLHL33, KLK5, KLK6, KRT13, KRT78, KYNU, L3MBTL4, LALBA, LAMA3, LAMB1, LAMP1, LANCL2, LARS2, LATS1, LBP, LBR, LETM2, LIPC, LIPK, LMTK2, LRIT1, LRIT2, LRRC2, LRRC3C, LRRC43, LRRC72, LRRFIP1, LRWD1, LTN1, LURAP1, MAMDC4, MAP1A, MAP6, MARCO, MASP2, MAVS, MCM7, MCTP2, MEGF6, MESP2, METTL4, MFAP4, MGA, MIIP, MIS18BP1, MKI67, MMP25, MMRN1, MPO, MRGPRF, MRNIP, MRPL21, MRPL50, MRPS11, MRPS2, MRPS31, MRPS9, MS4A2, MSRA, MTARC2, MTHFR, MTRES1, MTTP, MUC22, MVP, MYBPC2, MYO10, MYO15B, MYO18A, MYO18B, MYO19, MYO1D, MYO1E, MYO1F, MYOCD, MYOM2, MYOM3, MYOZ3, MYT1L, MZF1, NCOA4, NFU1, NGB, NID2, NLRC3, NPEPPS, NSMAF, NSUN6, NTN5, NUCB2, NUP210L, OASL, ODAD1, OGDHL, OGG1, OPLAH, OSBPL3, OVGP1, OXCT1, OXTR, PACSIN1, PADI1, PADI2, PANX1, PANX3, PAPLN, PAPPA, PAQR9, PARN, PARP12, PARP14, PASK, PCARE, PCDH1, PCYOX1L, PDCD11, PDK4, PDLIM5, PGCKA1, PGM2L1, PHF3, PIAS3, PIF1, PIK3AP1, PIK3C2G, PIK3R5, PJA1, PKHD1, PLA2G4E, PLCB2, PLEKHG1, PLEKHG6, PLOD2, PLTP, PLVAP, PLXND1, PNLIP, PNOC, POLR1G, POP1, PPARGC1B, PPDPF, PPEF1, PPL, PPP1R13B, PPP1R14D, PPP1R26, PPP1R3A, PPRC1, PROC, PROM1, PROS1, PRRC2A, PRSS23, PRUNE2, PSD2, PTGR1, PTPDC1, PTPRJ, PTPRZ1, PYGL, QRICH2, RAG1, RANBP2, RBCK1, RBM34, RCHY1, RCN3, RCSD1, RDH5, RELL1, RFTN2, RFWD3, RFX1, RGS22, RHOBTB1, RIF1, RIN3, RNASE6, RNF144A, RNF19A, RNF43, RNF6, RNH1, ROS1, RP1L1, RPAIN, RREB1, RSPH6A, RSRP1, RTKN, RTTN, RUSC1, S100A8, S100PBP, SAAL1, SACK1A, SACK1C, SACK1H, SAMD11, SCEL, SCLY, SCML2, SCN11A, SDC4, SEC14L3, SEC16A, SEL1L2, SEMA4B, SEMA4F, SEPSECS, SETD2, SETD6, SETX, SGPP1, SHANK2, SHBG, SHC4, SHOC1, SHPRH, SHROOM3, SIAH3, SIPA1L2, SLAIN1, SLAMF1, SLC13A2, SLC14A1, SLC17A5, SLC27A6, SLC28A1, SLC2A6, SLC46A3, SLC4A11, SLC5A10, SLC5A12, SLC6A12, SLC6A6, SLF1, SLX4, SMC6, SMCR8, SNCAIP, SNX19, SOAT1, SOWAHB, SPATA21, SPATA6L, SPG11, SPHKAP, SPINT1, SPR, SPTB, SRRD, STAG3, STK11, STK16, STKLD1, STOX2, SUN1, SUPT20H, SYDE2, SYNPO, SYNPO2L, SYTL1, SYTL4, SZT2, TAB1, TACO1, TANC1, TATDN3, TBXAS1, TCOF1, TDP2, TDRD6, TDRD9, TELO2, TEP1, TEPSIN, TEX11, TEX35, TFRC, TG, TGM2, TGM3, THSD1, TICRR, TIMELESS, TJAP1, TMC5, TMCC3, TMEM131, TMEM132A, TMEM171, TMEM175, TMEM177, TMEM207, TMEM220, TMEM81, TNFRSF19, TNFSF13B, TNS3, TOR1AIP2, TP53BP1, TP53BP2, TPBG, TPP1, TRAPPC12, TREX2, TRIM21, TRIM59, TRMT1L, TRPM4, TRPM8, TRRAP, TRUB2, TSC1, TSHZ1, TSR3, TTBK1, TTC22, TTC3, TTF1, TTF2, TTYH2, TUBGCP6, TXLNB, TYRP1, UBASH3A, UBE3C, UCN3, UFSP2, UPK1A, URB1, UROC1, USP11, USP2, USP6NL, UVSSA, VRK3, VWF, WASF2, WDCP, WDR25, WDR93, WNK1, XKRX, XRN1, YBEY, YIPF5, ZC2HC1A, ZC2HC1C, ZC3H3, ZC3H4, ZCCHC8, ZCWPW1, ZDHHC16, ZDHHC4, ZFAND2A, ZFYVE26, ZIC4, ZNF408, ZNF451, ZNF454, ZNF467, ZNF692, ZNF804A, ZNF831, ZRANB3, ZYX
Column: mmc10.xlsx-Table_S9-Unnamed_28

Genes (1117): ABCA5, ABCB8, ABCC2, ABCC4, ABCF1, ABCG1, ABCG5, ABCG8, ABI3BP, ACAD9, ACE2, ACER2, ACO1, ACR, ACSBG1, ADA, ADAD1, ADAM15, ADAM28, ADAM8, ADAMTS12, ADAMTS2, ADAMTS20, ADAMTS9, ADAMTSL1, ADCY3, ADGRA3, ADGRF5, ADGRG2, ADH4, ADHFE1, AEBP1, AFAP1, AFF2, AGTPBP1, AGXT2, AKAP1, AKAP12, AKAP13, AKAP8, AKAP8L, AKR1A1, ALDH18A1, ALG6, ALPK3, AMTN, ANAPC4, ANGPTL6, ANKLE1, ANKLE2, ANKRD11, ANKRD22, ANKRD35, ANLN, ANO2, ANPEP, AOPEP, APAF1, APBA2, APOB, APOBEC1, APOH, AQP6, ARHGAP17, ARHGAP22, ARHGAP24, ARHGEF10L, ARHGEF11, ARHGEF26, ARHGEF28, ARID3B, ARID3C, ARID5A, ARSG, ART4, ARV1, ASB1, ASB11, ASB16, ASCL4, ATE1, ATF7IP2, ATG2A, ATG2B, ATL1, ATM, ATP7B, ATR, ATXN7, AXL, AZIN2, BACH1, BAD, BAG3, BAIAP3, BBOF1, BBS10, BCAN, BCLAF3, BCOR, BDKRB2, BICD2, BIRC3, BLM, BLTP3A, BMS1, BMX, BNIP5, BOD1L1, BPI, BPIFB1, BRICD5, BRWD3, BSDC1, BSN, BTBD16, BTBD9, BTNL2, BUB1, C10orf71, C10orf90, C16orf46, C16orf54, C2CD3, C2orf72, C3orf18, C5, C5orf34, C6, C6orf132, C7, C8B, CA12, CACNA1F, CALHM6, CAPG, CAPZA3, CASP7, CASP8, CASP8AP2, CAST, CAV1, CAVIN2, CBL, CBLC, CCBE1, CCDC112, CCDC14, CCDC152, CCDC157, CCDC160, CCDC51, CCDC66, CCDC71, CCDC73, CCDC80, CCDC88B, CCDC88C, CCDC92, CCL25, CCNK, CCR10, CCR9, CD101, CD163, CD180, CD27, CD2AP, CD40, CD44, CD48, CD80, CD81, CD83, CD86, CDC42BPB, CDH13, CDH15, CDH19, CDH3, CDHR2, CDK5RAP2, CDON, CEBPZ, CENPE, CEP104, CEP120, CEP164, CEP43, CEP55, CEP78, CEP83, CFAP251, CFAP45, CFAP58, CFTR, CHD6, CHFR, CHKA, CHMP7, CHPF2, CHRNA4, CHST3, CIMIP6, CIP2A, CKMT2, CLDN11, CLDN14, CLEC1B, CLEC4E, CLGN, CLHC1, CLIP1, CLMN, CMA1, CMKLR1, CNGA4, CNOT12, CNTLN, COBL, COL12A1, COL15A1, COL18A1, COL1A2, COL24A1, COL4A2, COL4A4, COL9A1, CPAP, CPB2, CPM, CPN2, CPS1, CRACDL, CRAMP1, CRPPA, CRYBG1, CRYGC, CSN2, CSPG5, CTBP2, CTCFL, CTDP1, CTRC, CTSS, CTTN, CUL9, CUTA, CX3CL1, CYP17A1, CYP4F22, CYSTM1, DAGLB, DBF4, DCBLD1, DCHS1, DCLRE1A, DCSTAMP, DDIAS, DDX20, DDX4, DDX42, DENND2A, DENND2B, DGKI, DGKQ, DGKZ, DHX33, DHX37, DHX57, DIDO1, DIPK1C, DIS3L, DISP1, DLEC1, DLGAP5, DMRTA1, DMRTB1, DNAI2, DNTT, DNTTIP2, DQX1, DSC2, DSC3, DSE, DSEL, DSG3, DUOX2, DVL2, DYDC2, DYSF, ECHDC1, ECT2, EDN1, EEF1D, EEF2K, EFCAB6, EFCAB7, EHBP1L1, EHD4, EHMT1, EIF3B, ELAC2, ELF4, ELL3, ELMOD3, ENGASE, ENPP4, ENTPD5, ENTR1, ENTREP1, EPAS1, EPB41L5, EPG5, EPGN, EPHA1, EPHB6, EPHX1, ERAP1, ERBIN, ERCC4, ERCC6, EREG, ERMN, ERN2, ESYT3, EVPL, EXOC7, EXT2, EXTL3, F8, FABP2, FAM114A1, FAM135B, FAM13A, FAM170A, FAM171A1, FAM193A, FAM194C, FAM217B, FANCC, FANCD2, FANCM, FASTKD1, FAT2, FBN2, FBXO47, FER1L6, FGF19, FHIP1A, FICD, FILIP1, FIRRM, FKBP6, FLT1, FMN2, FNDC3A, FOXJ1, FRAS1, FRMPD1, FTO, FTSJ3, FYB1, GAD1, GADD45GIP1, GADL1, GAL3ST4, GALNT15, GALNT5, GANAB, GARIN5A, GAS2L2, GAS2L3, GBA2, GCA, GCC2, GDF9, GET1, GGA3, GIPC3, GKN2, GLRX, GLT8D1, GMEB1, GOLGA3, GOLGA4, GOLGB1, GOLIM4, GORASP2, GPD1, GPNMB, GPR142, GPRASP3, GPRC5C, GPRIN1, GRM4, GRSF1, GSG1L, GSTCD, GSTT4, GUCY2C, GZMK, H6PD, HABP4, HASPIN, HAVCR2, HCN3, HCRTR2, HCST, HEATR3, HECW1, HECW2, HEG1, HELZ, HEPHL1, HFM1, HGD, HHAT, HIPK4, HIVEP2, HIVEP3, HLA-DMA, HNRNPDL, HOATZ, HORMAD2, HSD17B7, HSF5, HSPA12A, HSPG2, HTR3A, HTR6, HTR7, HTT, ICOS, IFIH1, IFNGR1, IFNK, IFNLR1, IFT81, IGF2R, IGFALS, IGFBP6, IGSF8, IL18R1, IL1A, IL1R1, IL22RA1, ILDR1, IMP4, IMPG2, INPP5D, INSYN2A, INTS1, IP6K3, IQCB1, IQCF1, IQCN, IRAK3, IRF1, IRX1, IST1, ITGA2, ITIH1, ITPKC, JADE1, JHY, JPH1, KANK1, KATNBL1, KATNIP, KCNA6, KCNE2, KCNH7, KCNH8, KCNQ3, KCNV2, KCTD14, KDM4C, KERA, KIAA0753, KIAA1328, KIAA1671, KIF15, KIF16B, KIF5C, KIFBP, KIRREL2, KLF11, KLHL33, KLK6, KMT2A, KMT2C, KMT2E, KRT14, KRT4, KRT80, KRT84, LAMA2, LAMA3, LAMC2, LAPTM4B, LAS1L, LCP2, LDHD, LDLRAD1, LDLRAP1, LEMD1, LEPR, LETM1, LETM2, LGR5, LIFR, LIG1, LIPH, LLGL1, LMBRD1, LMNTD1, LMO7, LNX1, LOX, LOXL4, LPIN1, LPIN2, LRCH1, LRFN4, LRP2BP, LRRC15, LRRC40, LRRC59, LRRK2, LSG1, LSR, LTN1, LYPD4, LYST, LYZL4, MAD2L1BP, MAJIN, MAK, MAMDC4, MANSC1, MAP3K20, MAP3K4, MAP6, MAP7D3, MAPK8IP3, MARCHF7, MARCO, MASTL, MAT2B, MAVS, MB, MCF2L, MCM9, MDC1, MEFV, MEGF8, MEI1, METTL25, MFN2, MIA3, MICAL1, MISP, MKI67, MKS1, MLH1, MLPH, MMAA, MMP19, MMP2, MMRN1, MOK, MON2, MPHOSPH9, MRE11, MRGPRF, MRI1, MROH2B, MRPL4, MRPS27, MRPS9, MS4A1, MSTO1, MTBP, MTFR2, MTHFD1, MTHFD1L, MVD, MXD1, MYBL1, MYL1, MYO10, MYO15B, MYO1H, MYOM1, MYOM3, MYOZ3, MYT1L, NAALAD2, NAGPA, NAPA, NBAS, NCAM1, NCAPG, NCKAP5, NCOA2, NCOA6, NCR1, NDUFA13, NDUFAF5, NEIL2, NEIL3, NEK1, NEK4, NELL1, NEO1, NES, NEXMIF, NFKBIB, NFRKB, NFX1, NGLY1, NHSL1, NID2, NIF3L1, NINL, NKG7, NKPD1, NLE1, NLRC5, NLRP5, NLRX1, NOC4L, NOCT, NOD1, NOD2, NOL10, NOL8, NPC1, NPFFR2, NPHP4, NRAP, NRDE2, NRIP1, NRROS, NRXN3, NSUN4, NT5E, NTHL1, NTN4, NTPCR, NUBP1, NUDT2, NUMA1, NUP205, NUP37, NUTM1, NVL, NYAP1, OASL, OBSL1, OCIAD1, ODR4, OFD1, OGDHL, OGFOD1, OLFM4, OPLAH, ORC3, OSGIN1, OSMR, OTUD4, OTUD7B, OXCT1, P2RX6, PACRGL, PADI1, PAPLN, PAPOLG, PARP12, PARP9, PASK, PAXBP1, PAXX, PCCA, PCDH8, PCYOX1, PDCD6IP, PDE6A, PDE7A, PDZD2, PEAK1, PEG3, PFAS, PGAM2, PGCKA1, PHOSPHO1, PHRF1, PHYHD1, PIGA, PIK3AP1, PIK3R5, PIK3R6, PITPNM1, PIWIL4, PKDCC, PKHD1L1, PKLR, PLA2G2C, PLAGL1, PLB1, PLCD4, PLCE1, PLCH1, PLD2, PLEKHA5, PLEKHA6, PLEKHG4, PLK4, PLPP1, PLPPR2, PLXNA4, PLXNB2, PLXND1, PMEL, PMFBP1, PML, PNPLA1, POC1A, POLH, POLR3E, POR, POU2AF3, PPARGC1B, PPEF1, PPIP5K1, PPL, PPM1F, PPP1R10, PPP1R13L, PPP1R37, PPP1R9A, PPRC1, PRF1, PRKAG3, PRKCA, PRMT2IP, PROX2, PRR14L, PRSS54, PSD3, PSMA6, PSMA8, PTBP3, PTGIS, PTPDC1, PTPN13, PTPN14, PTPN22, PTPRA, PTPRJ, PTPRZ1, PUS1, PWWP3A, PWWP3B, PXYLP1, PYGO2, QSER1, QSOX1, RAB3GAP1, RAB3GAP2, RABL6, RAD18, RADX, RAG1, RAI14, RANBP2, RARS1, RARS2, RB1CC1, RBM34, RBMS2, RBSN, RDH12, REC8, RECQL5, REN, RESF1, RET, RFC1, RHBDD1, RIF1, RIN3, RIPK1, RIPOR3, RMI1, RNF144A, RNF146, RNF151, RNF152, RNF212B, ROCK1, RP1L1, RPAIN, RPAP1, RPAP3, RPGRIP1, RPP40, RPUSD1, RPUSD3, RRBP1, RREB1, RSAD2, RTF2, RTKN, RTN1, RUBCNL, RYR1, SACK1G, SACK1H, SALL2, SAMD7, SBF1, SBSN, SCG3, SCGB3A2, SCML2, SCN10A, SCN5A, SCNN1A, SCPEP1, SDE2, SDK1, SDR16C5, SDSL, SEC14L3, SEC16A, SEC16B, SEC22C, SEC31A, SEC63, SECISBP2, SELE, SELENOO, SEMA4A, SEMA4B, SEMA4D, SEPTIN2, SERINC5, SERPINI2, SETD2, SETX, SFSWAP, SH3TC1, SHARPIN, SHISA6, SHOC1, SHROOM3, SI, SIGLEC15, SIPA1L1, SIX6, SKAP2, SLC13A1, SLC13A2, SLC15A1, SLC15A2, SLC16A11, SLC16A9, SLC1A5, SLC22A3, SLC22A8, SLC24A5, SLC25A42, SLC27A2, SLC2A12, SLC2A4, SLC34A2, SLC36A2, SLC37A3, SLC38A8, SLC39A12, SLC39A8, SLC41A1, SLC4A11, SLC4A7, SLC51B, SLC5A11, SLC5A2, SLC5A5, SLC5A7, SLC5A8, SLC6A3, SLC7A11, SLC7A14, SLC7A2, SLC9A9, SLIT2, SMC1B, SMC6, SMCR8, SMG7, SMOC2, SMPD1, SMYD1, SMYD2, SOAT2, SORL1, SPACA1, SPAG17, SPATA16, SPATA2L, SPATA6L, SPG11, SPHKAP, SPINK1, SPMIP6, SPNS3, SPRTN, SPTA1, SPTB, SQSTM1, SRBD1, ST14, ST6GALNAC2, STAG3, STARD6, STIL, STK36, STRA8, STRN3, STX18, STXBP2, STYXL2, SUN2, SUSD3, SUSD4, SVEP1, SYCE1, SYCP2, SYMPK, SYNJ2, SYNPO2, TACC3, TAP1, TARBP2, TBC1D31, TBL2, TBX10, TC2N, TCF25, TCF3, TCP1, TCTN1, TDP2, TDRD1, TDRD12, TDRD6, TECPR2, TELO2, TENM3, TENT5C, TERF1, TEX11, TEX14, TEX30, TEX52, TFAM, TG, TGFBR3, TGFBRAP1, TGM2, TGM3, THAP4, THBS4, THSD1, TIMELESS, TLR1, TLR3, TLR4, TMBIM1, TMC4, TMC5, TMEM132E, TMEM236, TMEM41B, TMEM72, TMPRSS13, TMPRSS15, TNFAIP2, TNFRSF1B, TNRC18, TOGARAM1, TOM1, TOM1L1, TONSL, TOP2A, TRANK1, TRAP1, TRAPPC11, TREM2, TRIM25, TRIM35, TRIM42, TRIM58, TRIM65, TRMT9B, TRPM6, TRPM7, TRPM8, TSC22D4, TSLIG2, TSLIG3C, TSPAN1, TSPAN4, TSPO2, TTBK2, TTC3, TTC33, TTF1, TTF2, TUBB1, TUBGCP6, TULP2, TULP4, TXNRD2, TYK2, TYW3, UACA, UBASH3B, UBE3C, UBE3D, UBXN10, UFSP2, UGGT1, ULK2, UMODL1, UNC13C, UNK, URGCP, USF3, USP16, USP19, USP25, USP28, USP49, UTP15, VAV2, VCAN, VPS13A, VPS37C, VRK1, VRK2, VRK3, VSIG8, VSIR, VTI1A, VTN, VWF, WDR18, WDR19, WDR25, WDR35, WDR46, WDR54, WDR70, WDR76, WDR90, WDR93, WEE2, WFIKKN1, WNK2, WNK4, WRN, WWP2, XPC, YEATS2, YIF1A, ZBED4, ZBTB24, ZC2HC1A, ZCCHC2, ZCCHC4, ZDHHC16, ZDHHC23, ZDHHC4, ZEB1, ZFAT, ZFC3H1, ZFP64, ZFPM1, ZGLP1, ZNF236, ZNF397, ZNF407, ZNF408, ZNF438, ZNF445, ZNF451, ZNF454, ZNF462, ZNF473, ZNF483, ZNF541, ZNF598, ZNF622, ZNF629, ZNF638, ZNF667, ZNF697, ZNF750, ZNF786, ZNF791, ZNF830, ZNF831, ZSWIM3, ZWINT
Column: mmc10.xlsx-Table_S9-Unnamed_30

Genes (1115): ABCA5, ABCB8, ABCC2, ABCC4, ABCF1, ABCG1, ABCG5, ABCG8, ABI3BP, ACAD9, ACE2, ACER2, ACO1, ACR, ACSBG1, ADA, ADAD1, ADAM15, ADAM28, ADAM8, ADAMTS12, ADAMTS2, ADAMTS20, ADAMTS9, ADAMTSL1, ADCY3, ADGRA3, ADGRF5, ADGRG2, ADH4, ADHFE1, AEBP1, AFAP1, AFF2, AGTPBP1, AGXT2, AKAP1, AKAP12, AKAP13, AKAP8, AKAP8L, AKR1A1, ALDH18A1, ALG6, ALPK3, AMTN, ANAPC4, ANGPTL6, ANKLE1, ANKLE2, ANKRD11, ANKRD22, ANKRD35, ANLN, ANO2, ANPEP, AOPEP, APAF1, APBA2, APOB, APOBEC1, APOH, AQP6, ARHGAP17, ARHGAP22, ARHGAP24, ARHGEF10L, ARHGEF11, ARHGEF26, ARHGEF28, ARID3B, ARID3C, ARID5A, ARSG, ART4, ARV1, ASB1, ASB11, ASB16, ASCL4, ATE1, ATF7IP2, ATG2A, ATG2B, ATL1, ATM, ATP7B, ATR, ATXN7, AXL, AZIN2, BACH1, BAD, BAG3, BAIAP3, BBOF1, BBS10, BCAN, BCLAF3, BCOR, BDKRB2, BICD2, BIRC3, BLM, BLTP3A, BMS1, BMX, BNIP5, BOD1L1, BPI, BPIFB1, BRICD5, BRWD3, BSDC1, BSN, BTBD16, BTBD9, BTNL2, BUB1, C10orf71, C10orf90, C16orf46, C16orf54, C2CD3, C2orf72, C3orf18, C5, C5orf34, C6, C6orf132, C7, C8B, CA12, CACNA1F, CALHM6, CAPG, CAPZA3, CASP7, CASP8, CASP8AP2, CAST, CAV1, CAVIN2, CBL, CBLC, CCBE1, CCDC112, CCDC14, CCDC152, CCDC157, CCDC160, CCDC51, CCDC66, CCDC71, CCDC73, CCDC80, CCDC88B, CCDC88C, CCDC92, CCL25, CCNK, CCR10, CCR9, CD101, CD163, CD180, CD27, CD2AP, CD40, CD44, CD48, CD80, CD81, CD83, CD86, CDC42BPB, CDH13, CDH15, CDH19, CDH3, CDHR2, CDK5RAP2, CDON, CEBPZ, CENPE, CEP104, CEP120, CEP164, CEP43, CEP55, CEP78, CEP83, CFAP251, CFAP45, CFAP58, CFTR, CHD6, CHFR, CHKA, CHMP7, CHPF2, CHRNA4, CHST3, CIMIP6, CIP2A, CKMT2, CLDN11, CLDN14, CLEC1B, CLEC4E, CLGN, CLHC1, CLIP1, CLMN, CMA1, CMKLR1, CNGA4, CNOT12, CNTLN, COBL, COL12A1, COL15A1, COL18A1, COL1A2, COL24A1, COL4A2, COL4A4, COL9A1, CPAP, CPB2, CPM, CPN2, CPS1, CRACDL, CRAMP1, CRPPA, CRYBG1, CRYGC, CSN2, CSPG5, CTBP2, CTCFL, CTDP1, CTRC, CTSS, CTTN, CUL9, CUTA, CX3CL1, CYP17A1, CYP4F22, CYSTM1, DAGLB, DBF4, DCBLD1, DCHS1, DCLRE1A, DCSTAMP, DDIAS, DDX20, DDX4, DDX42, DENND2A, DENND2B, DGKI, DGKQ, DGKZ, DHX33, DHX37, DHX57, DIDO1, DIPK1C, DIS3L, DISP1, DLEC1, DLGAP5, DMRTA1, DMRTB1, DNAI2, DNTT, DNTTIP2, DQX1, DSC2, DSC3, DSE, DSEL, DSG3, DUOX2, DVL2, DYDC2, DYSF, ECHDC1, ECT2, EDN1, EEF1D, EEF2K, EFCAB6, EFCAB7, EHBP1L1, EHD4, EHMT1, EIF3B, ELAC2, ELF4, ELL3, ELMOD3, ENGASE, ENPP4, ENTPD5, ENTR1, ENTREP1, EPAS1, EPB41L5, EPG5, EPGN, EPHA1, EPHB6, EPHX1, ERAP1, ERBIN, ERCC4, ERCC6, EREG, ERMN, ERN2, ESYT3, EVPL, EXOC7, EXT2, EXTL3, F8, FABP2, FAM114A1, FAM135B, FAM13A, FAM170A, FAM171A1, FAM193A, FAM194C, FAM217B, FANCC, FANCD2, FANCM, FASTKD1, FAT2, FBN2, FBXO47, FER1L6, FGF19, FHIP1A, FICD, FILIP1, FIRRM, FKBP6, FLT1, FMN2, FNDC3A, FOXJ1, FRAS1, FRMPD1, FTO, FTSJ3, FYB1, GAD1, GADD45GIP1, GADL1, GAL3ST4, GALNT15, GALNT5, GANAB, GARIN5A, GAS2L2, GAS2L3, GBA2, GCA, GCC2, GDF9, GET1, GGA3, GIPC3, GKN2, GLRX, GLT8D1, GMEB1, GOLGA3, GOLGA4, GOLGB1, GOLIM4, GORASP2, GPD1, GPNMB, GPR142, GPRASP3, GPRC5C, GPRIN1, GRM4, GRSF1, GSG1L, GSTCD, GSTT4, GUCY2C, GZMK, H6PD, HABP4, HASPIN, HAVCR2, HCN3, HCRTR2, HCST, HEATR3, HECW1, HECW2, HEG1, HELZ, HEPHL1, HFM1, HGD, HHAT, HIPK4, HIVEP2, HIVEP3, HLA-DMA, HNRNPDL, HOATZ, HORMAD2, HSD17B7, HSF5, HSPA12A, HSPG2, HTR3A, HTR6, HTR7, HTT, ICOS, IFIH1, IFNGR1, IFNK, IFNLR1, IFT81, IGF2R, IGFALS, IGFBP6, IGSF8, IL18R1, IL1A, IL1R1, IL22RA1, ILDR1, IMP4, IMPG2, INPP5D, INSYN2A, INTS1, IP6K3, IQCB1, IQCF1, IQCN, IRAK3, IRF1, IRX1, IST1, ITGA2, ITIH1, ITPKC, JADE1, JHY, JPH1, KANK1, KATNBL1, KATNIP, KCNA6, KCNE2, KCNH7, KCNH8, KCNQ3, KCNV2, KCTD14, KDM4C, KERA, KIAA0753, KIAA1328, KIAA1671, KIF15, KIF16B, KIF5C, KIFBP, KIRREL2, KLF11, KLHL33, KLK6, KMT2A, KMT2C, KMT2E, KRT14, KRT4, KRT80, KRT84, LAMA2, LAMA3, LAMC2, LAPTM4B, LAS1L, LCP2, LDHD, LDLRAD1, LDLRAP1, LEMD1, LEPR, LETM1, LETM2, LGR5, LIFR, LIG1, LIPH, LLGL1, LMBRD1, LMNTD1, LMO7, LNX1, LOX, LOXL4, LPIN1, LPIN2, LRCH1, LRFN4, LRP2BP, LRRC15, LRRC40, LRRC59, LRRK2, LSG1, LSR, LTN1, LYPD4, LYST, LYZL4, MAD2L1BP, MAJIN, MAK, MAMDC4, MANSC1, MAP3K20, MAP3K4, MAP6, MAP7D3, MAPK8IP3, MARCHF7, MARCO, MASTL, MAT2B, MAVS, MB, MCF2L, MCM9, MDC1, MEFV, MEGF8, MEI1, METTL25, MFN2, MIA3, MICAL1, MISP, MKI67, MKS1, MLH1, MLPH, MMAA, MMP19, MMP2, MMRN1, MOK, MON2, MPHOSPH9, MRE11, MRGPRF, MRI1, MROH2B, MRPL4, MRPS27, MRPS9, MS4A1, MSTO1, MTBP, MTFR2, MTHFD1, MTHFD1L, MVD, MXD1, MYBL1, MYL1, MYO10, MYO15B, MYO1H, MYOM1, MYOM3, MYOZ3, MYT1L, NAALAD2, NAGPA, NAPA, NBAS, NCAM1, NCAPG, NCKAP5, NCOA2, NCOA6, NCR1, NDUFA13, NDUFAF5, NEIL2, NEIL3, NEK1, NEK4, NELL1, NEO1, NES, NEXMIF, NFKBIB, NFRKB, NFX1, NGLY1, NHSL1, NID2, NIF3L1, NINL, NKG7, NKPD1, NLE1, NLRC5, NLRP5, NLRX1, NOC4L, NOCT, NOD1, NOD2, NOL10, NOL8, NPC1, NPFFR2, NPHP4, NRAP, NRDE2, NRIP1, NRROS, NRXN3, NSUN4, NT5E, NTHL1, NTN4, NTPCR, NUBP1, NUDT2, NUMA1, NUP205, NUP37, NUTM1, NVL, NYAP1, OASL, OBSL1, OCIAD1, ODR4, OFD1, OGDHL, OGFOD1, OLFM4, OPLAH, ORC3, OSGIN1, OSMR, OTUD4, OTUD7B, OXCT1, P2RX6, PACRGL, PADI1, PAPLN, PAPOLG, PARP12, PARP9, PASK, PAXBP1, PAXX, PCCA, PCDH8, PCYOX1, PDCD6IP, PDE6A, PDE7A, PDZD2, PEAK1, PEG3, PFAS, PGAM2, PGCKA1, PHOSPHO1, PHRF1, PHYHD1, PIGA, PIK3AP1, PIK3R5, PIK3R6, PITPNM1, PIWIL4, PKDCC, PKHD1L1, PKLR, PLA2G2C, PLAGL1, PLB1, PLCD4, PLCE1, PLCH1, PLD2, PLEKHA5, PLEKHA6, PLEKHG4, PLK4, PLPP1, PLPPR2, PLXNA4, PLXNB2, PLXND1, PMEL, PMFBP1, PML, PNPLA1, POC1A, POLH, POLR3E, POR, POU2AF3, PPARGC1B, PPEF1, PPIP5K1, PPL, PPM1F, PPP1R10, PPP1R13L, PPP1R37, PPP1R9A, PPRC1, PRF1, PRKAG3, PRKCA, PRMT2IP, PROX2, PRR14L, PRSS54, PSD3, PSMA6, PSMA8, PTBP3, PTGIS, PTPDC1, PTPN13, PTPN14, PTPN22, PTPRA, PTPRJ, PTPRZ1, PUS1, PWWP3B, PXYLP1, PYGO2, QSER1, QSOX1, RAB3GAP1, RAB3GAP2, RABL6, RAD18, RADX, RAG1, RAI14, RANBP2, RARS1, RARS2, RB1CC1, RBM34, RBMS2, RBSN, RDH12, REC8, RECQL5, REN, RESF1, RET, RFC1, RHBDD1, RIF1, RIN3, RIPK1, RIPOR3, RMI1, RNF144A, RNF146, RNF151, RNF152, RNF212B, ROCK1, RP1L1, RPAIN, RPAP1, RPAP3, RPGRIP1, RPP40, RPUSD1, RPUSD3, RRBP1, RREB1, RSAD2, RTF2, RTKN, RTN1, RUBCNL, RYR1, SACK1G, SACK1H, SALL2, SAMD7, SBF1, SBSN, SCG3, SCGB3A2, SCML2, SCN10A, SCN5A, SCNN1A, SCPEP1, SDE2, SDK1, SDR16C5, SDSL, SEC14L3, SEC16A, SEC16B, SEC22C, SEC31A, SEC63, SECISBP2, SELE, SELENOO, SEMA4A, SEMA4B, SEMA4D, SERINC5, SERPINI2, SETD2, SETX, SFSWAP, SH3TC1, SHARPIN, SHISA6, SHOC1, SHROOM3, SI, SIGLEC15, SIPA1L1, SIX6, SKAP2, SLC13A1, SLC13A2, SLC15A1, SLC15A2, SLC16A11, SLC16A9, SLC1A5, SLC22A3, SLC22A8, SLC24A5, SLC25A42, SLC27A2, SLC2A12, SLC2A4, SLC34A2, SLC36A2, SLC37A3, SLC38A8, SLC39A12, SLC39A8, SLC41A1, SLC4A11, SLC4A7, SLC51B, SLC5A11, SLC5A2, SLC5A5, SLC5A7, SLC5A8, SLC6A3, SLC7A11, SLC7A14, SLC7A2, SLC9A9, SLIT2, SMC1B, SMC6, SMCR8, SMG7, SMOC2, SMPD1, SMYD1, SMYD2, SOAT2, SORL1, SPACA1, SPAG17, SPATA16, SPATA2L, SPATA6L, SPG11, SPHKAP, SPINK1, SPMIP6, SPNS3, SPRTN, SPTA1, SPTB, SQSTM1, SRBD1, ST14, ST6GALNAC2, STAG3, STARD6, STIL, STK36, STRA8, STRN3, STX18, STXBP2, SUN2, SUSD3, SUSD4, SVEP1, SYCE1, SYCP2, SYMPK, SYNJ2, SYNPO2, TACC3, TAP1, TARBP2, TBC1D31, TBCE, TBL2, TBX10, TC2N, TCF25, TCF3, TCP1, TCTN1, TDP2, TDRD1, TDRD12, TDRD6, TECPR2, TELO2, TENM3, TENT5C, TERF1, TEX11, TEX14, TEX30, TEX52, TFAM, TG, TGFBR3, TGFBRAP1, TGM2, TGM3, THAP4, THBS4, THSD1, TIMELESS, TLR1, TLR3, TLR4, TMBIM1, TMC4, TMC5, TMEM132E, TMEM236, TMEM41B, TMEM72, TMPRSS13, TMPRSS15, TNFAIP2, TNFRSF1B, TNRC18, TOGARAM1, TOM1, TOM1L1, TONSL, TOP2A, TRANK1, TRAP1, TRAPPC11, TREM2, TRIM25, TRIM35, TRIM42, TRIM58, TRIM65, TRMT9B, TRPM6, TRPM7, TRPM8, TSC22D4, TSLIG2, TSLIG3C, TSPAN1, TSPAN4, TSPO2, TTBK2, TTC3, TTC33, TTF1, TTF2, TUBB1, TUBGCP6, TULP2, TULP4, TXNRD2, TYK2, TYW3, UACA, UBASH3B, UBE3C, UBE3D, UBXN10, UFSP2, UGGT1, ULK2, UMODL1, UNC13C, UNK, URGCP, USF3, USP16, USP19, USP25, USP28, USP49, UTP15, VAV2, VCAN, VPS13A, VPS37C, VRK1, VRK2, VRK3, VSIG8, VSIR, VTI1A, VTN, VWF, WDR18, WDR19, WDR25, WDR35, WDR46, WDR54, WDR70, WDR76, WDR90, WDR93, WEE2, WFIKKN1, WNK2, WNK4, WRN, WWP2, XPC, YEATS2, YIF1A, ZBED4, ZBTB24, ZC2HC1A, ZCCHC2, ZCCHC4, ZDHHC16, ZDHHC23, ZDHHC4, ZEB1, ZFAT, ZFC3H1, ZFP64, ZFPM1, ZGLP1, ZNF236, ZNF397, ZNF407, ZNF408, ZNF438, ZNF445, ZNF451, ZNF454, ZNF462, ZNF473, ZNF483, ZNF541, ZNF598, ZNF622, ZNF629, ZNF638, ZNF667, ZNF697, ZNF750, ZNF786, ZNF791, ZNF830, ZNF831, ZSWIM3, ZWINT
Column: mmc10.xlsx-Table_S9-Unnamed_31

Genes (174): A4GNT, AAGAB, ADHFE1, AGBL5, AGK, AKAP11, AKAP7, AMBN, ANAPC1, ANGPTL7, ANLN, ANXA1, ARHGAP22, ARHGEF12, ARMC5, ASPDH, ASXL1, ATG4B, ATP2B4, BAG3, BBS10, BLK, C19orf44, C1orf116, CABLES2, CALCOCO1, CAMSAP3, CAP2, CARS1, CBX2, CCDC127, CCDC51, CD81, CDC42BPB, CDK15, CDR2L, CENPE, CHRND, COL3A1, COMMD10, CPTP, CRIM1, CRYBG1, CSPG5, CSRP3, CYP26B1, CYTIP, DCHS2, DDI1, DDX4, DEAF1, DHX30, DNAI1, DNASE2B, DSCC1, DSEL, EPS8L1, ERMN, FAM222A, FANCD2, FAXDC2, FBLN7, FGD5, FGR, FNBP4, FOXF1, GALE, GNRHR, GPBP1L1, GPR119, GSTO1, HDAC6, HIVEP2, HIVEP3, HR, IL17F, IL1RN, INCENP, ITM2C, KIF13B, KIF16B, KIF26B, LAMA1, LMTK2, LPIN1, LRFN2, LRRC18, LRTM2, LYPLAL1, M1AP, MAMLD1, MAN2A1, MAP3K9, MBNL3, MINDY1, MMP2, MOK, MORN1, MTO1, MYL1, MYO15B, MYOCD, MYOM2, MYT1, NBAS, NCOA2, NSRP1, NUP88, OPLAH, PATJ, PDE4A, PGC, PHLDB3, PHLPP1, PIF1, PJA1, PLA2G3, PLA2G4F, PLA2G7, POC1A, POLL, PPARGC1B, PPP1R9A, PRKAR2A, PRMT3, PROC, PSMB11, PTPN12, PTPRJ, RBM33, RCAN2, RELL2, RLF, RMI1, RPP38, S100A9, SACK1C, SAXO5, SCN10A, SCN3A, SERPINB5, SH3BP5L, SLC13A3, SLC14A2, SLC16A11, SLC25A44, SLC34A2, SLC5A5, SLIT2, SNCAIP, SPICE1, SULF2, TDRD6, TDRD7, TDRD9, TEC, TGM3, TMEM82, TRAF2, TRAPPC9, TRIM42, TRPC7, TSHZ3, TTC22, TWNK, TXK, UBR7, USP54, VWA7, WASL, WDR25, ZC2HC1A, ZNF786, ZWINT
Column: mmc10.xlsx-Table_S9-Unnamed_33; mmc10.xlsx-Table_S9-Unnamed_34

Paper: PMC8980745 (part 11 of 35)
